Paper: PMC11084217
Gene lists read by software from the paper's tables and supplementary files (Rummagene). Names were converted to human gene symbols, whatever the organism studied; row order is not kept.

Column: ijms-25-04914.nxml-Table_1-Gene
Genes (9): ACTB, CLDN1, GAPDH, IL6, MUC2, OCLN, TJP1, TJP2, TNF
